Source: Rummagene, which extracts columns of genes from supplementary tables. Genes are given as human symbols even where the study used another organism, and not in the table's order.

Genes (10): ANKRD12, ASPM, ATRX, BRCA2, GAPDH, GCC2, KIF20B, NPPA, TNFSF15, ZNF292
Column: 12903_2025_Article_5937.nxml-Table_1-Gene_name

Paper: PMC12065146
